Paper: PMC13541625
Source: Rummagene, which extracts columns of genes from supplementary tables. Genes are given as human symbols even where the study used another organism, and not in the table's order.

Column: 41592_2025_2948_MOESM3_ESM.xlsx-Human-Unnamed_1
Genes (30): NCAM1, CD163, CD14, PECAM1, TOX, MPO, CXCL13, VSIR, LAG3, CD8A, CD34, BCL2, CXCR5, CD44, LAMP1, ICOS, SMN1, IDO1, HLA-A, CR2, TIGIT, IFNG, HLA-E, PCNA, CD68, PTPRC, BCL6, THBD, SOX2, CD4

Column: 41592_2025_2948_MOESM3_ESM.xlsx-Human_Lymph_node-Unnamed_1
Genes (30): PECAM1, MPO, ENTPD1, CD4, CD14, TIGIT, HAVCR2, CD163, CD68, PAX5, THBD, IFNG, HLA-E, IDO1, SMN1, CD40, LAG3, CD34, NCAM1, FOXP3, PTPRC, HLA-A, CD8A, CR2, PCNA, CD38, CD44, LAMP1, CD274, VSIR

Column: 41592_2025_2948_MOESM3_ESM.xlsx-Lymph_node_FFPE_50um-Unnamed_1; 41592_2025_2948_MOESM3_ESM.xlsx-Lymph_node_FFPE_25um-Unnamed_1
Genes (20): CD14, CD274, CD68, ICOS, IDO1, CD4, THBD, CD44, CD8A, PECAM1, TOX, CR2, PTPRC, IFNG, CD163, LAMP1, FOXP3, LAG3, MPO, CXCR5

Column: 41592_2025_2948_MOESM3_ESM.xlsx-MZL_to_DLBCL_Lymphoma-Unnamed_1
Genes (28): PECAM1, LAMP1, FOXP3, HLA-A, ENTPD1, CD163, CD44, CD38, TIGIT, CXCL13, BCL6, CD274, CR2, CD8A, IFNG, IDO1, CD4, CXCR5, PTPRC, MPO, PCNA, LAG3, THBD, HLA-E, CD14, CD34, VSIR, CD68
